Paper: PMC12006889
Gene lists read by software from the paper's tables and supplementary files (Rummagene). Names were converted to human gene symbols, whatever the organism studied; row order is not kept.

Column: MDS-40-605-s001.docx-3-Gene
Genes (14): DNAJC6, GAA, GCH1, HAX1, HFE, LRP10, LRRK2, POLG, PRKN, RHO, SMPD1, SPG11, SPG7, TRPV4
